Paper: PMC12002881
Gene lists read by software from the paper's tables and supplementary files (Rummagene). Names were converted to human gene symbols, whatever the organism studied; row order is not kept.

Column: mmc1.pdf-0-Gene
Genes (16): AGRN, GLIS3, IL1B, TNF, IRAK2, CD36, PCSK6, HRH2, HDAC9, MERTK, CSF1, RIPK2, IDH2, TPCN2, CSF2, OSBPL8

Column: mmc1.pdf-4-NR
Genes (7): CITED2, TPCN2, PCSK6, LCP2, MINDY1, MARK3, GLIS3

Column: mmc1.pdf-4-NA_-_EFR3A
Genes (9): MARCHF1, GLIS3, MINDY1, LCP2, ZEB2, MARK3, PCSK6, HDAC9, TPCN2
